Paper: PMC4015902
Source: Rummagene, which extracts columns of genes from supplementary tables. Genes are given as human symbols even where the study used another organism, and not in the table's order.

Column: pone.0095004.s003.xls-Sheet1-Table_S2_Differentially_expressed_genes_DEGs_slected_from_CHD_ZJU_database_with_fold_change_FC_and_reverse_rate_RR_information_after_the_QSYQ_treatment
Caption: **Table S2**  Differentially expressed genes(DEGs) slected from CHD@ZJU V1.0 database with fold change (FC) and reverse rate (RR) information after the QSYQ treatment.(XLS)  Click here for additional data file
Genes (312): ABCC8, ABCG5, ABCG8, ABHD16A, ACAT1, ACAT2, ACTA2, ACTC1, ADAM15, ADAM17, ADAM33, ADAMTS1, ADAMTS13, ADIPOQ, ADIPOR2, ADRA2B, ADRB3, AGER, AGT, AGTR2, AKR1B1, ALB, ALDH2, ALOX5AP, ANGPT1, ANGPT2, ANGPTL4, ANK1, ANK2, ANKRD1, ANXA1, APLN, APOA1, APOA2, APOA5, APOB, APOC1, APOC3, AQP2, ARG1, ARHGAP9, AVPR1A, BAD, BAG6, BCHE, BCL2L1, BDKRB1, BDNF, BHMT, BIRC5, BLK, BMP4, BMP7, BTG2, C3, C5, C7, CACNA1C, CALU, CASP1, CASQ2, CAST, CAT, CCL19, CCL20, CCL3, CCL5, CCN1, CCR1, CCR2, CCR3, CCR5, CD14, CD163, CD180, CD28, CD36, CD59, CD68, CDH13, CDKAL1, CDKN2A, CDKN2B, CELSR2, CFD, CFI, CFTR, CHI3L1, CIITA, CMA1, COG6, COL11A2, CPE, CSF2, CTSS, CUBN, CX3CR1, CXCL2, CYP7A1, DAB2IP, DPP4, DUSP1, E2F1, ECE1, EDN2, EDNRB, EPAS1, EPHX2, EPO, ESR1, ESR2, F2, F2RL3, F5, FABP3, FAS, FGF1, FGF23, FGF4, FGFR4, FGG, FLT1, FN1, G6PD, GALNT2, GALNT4, GAS6, GATA2, GATA6, GCLM, GFAP, GJA1, GLA, GNAS, GPC3, GPX1, GSR, GSTM1, HAS2, HCN2, HCN4, HDAC10, HDAC4, HFE, HGF, HIF1A, HP, HRH3, HSD3B1, HSPA8, HSPB7, IGF1, IGF1R, IGF2, IL10RA, IL1B, IL2, IL6, IL6ST, IRAK1, IRS1, ITGA3, ITGB2, ITPKC, ITPR3, JUP, KALRN, KCNMB1, KCNQ1, KL, KLF2, LBP, LDHA, LDHB, LEP, LIPC, LIPG, LMNA, LPL, LSAMP, LTA4H, LTBP1, LUM, MBL2, MDH2, MEF2A, MIF, MLXIPL, MMP12, MMP3, MRTFA, MT-CO2, MTHFR, MTR, MTRR, MYBPC3, NF1, NFKBIL1, NGF, NOS1AP, NOS2, NOTCH3, NPPB, NPPC, NPR3, NPY1R, NPY5R, NR3C1, ODC1, OLR1, OPCML, OXT, P2RY1, P2RY12, PCSK2, PDE4D, PDE5A, PDGFD, PDZK1, PEAR1, PEBP1, PF4, PHACTR1, PKP2, PLA2G2A, PLA2G4A, PLA2G5, PLAT, PLAUR, PLCB1, PLD2, PLN, PLPP3, PON2, PON3, PPARA, PPARD, PPARG, PPARGC1A, PPP3R1, PRKCB, PRKCH, PROC, PROCR, PROS1, PSMA6, PSRC1, PTGS2, PTN, PTPN11, PTPRD, PTX3, PYGM, RELA, RETN, RUNX1, S100A6, S100A8, S100A9, SCNN1A, SDHA, SELENOS, SELL, SERPIND1, SHBG, SLC22A3, SLC27A1, SLC8A1, SMAD3, SOCS3, SOD1, SORD, SREBF2, ST6GAL1, STAT4, TBX3, TBXAS1, TEK, TERT, TFAM, TGFBR1, TH, THBS2, THRA, TIMP1, TIMP3, TLR2, TLR4, TNC, TNFRSF11A, TNFRSF11B, TNFRSF14, TNFRSF1A, TNFRSF1B, TNNT2, TRIB1, TRIB3, TRPC6, UCP2, UCP3, UTS2, VCAM1, VEGFA, VEGFB, VIM, VKORC1, VTN, VWF, WNK1, XIAP, YBX1, ZIC3

Column: pone.0095004.s002.xls-Sheet1-Unnamed_1; pone.0095004.s004.xls-Sheet1-Unnamed_1
Caption: **Table S1**  The target, PubMed ID, and CVD relevancy about the 9 main compounds of QSYQ.(XLS)  Click here for additional data file
Genes (52): AKR1B1, APOC3, BAD, BCL2L1, BDNF, C3, C5, CACNA1C, CASP1, CCL3, CCR3, CD36, CSF2, CXCL2, DUSP1, EPO, FAS, FGF1, FLT1, FN1, G6PD, GPX1, GSR, GSTM1, HIF1A, IGF1, IGF1R, IL1B, IL2, IL6, IRAK1, IRS1, LDHA, LDHB, LPL, NGF, ODC1, PLA2G2A, PLAT, PPARA, PPARD, PPARG, PPARGC1A, PRKCB, PTGS2, RELA, TLR4, TNFRSF11A, TNFRSF11B, VEGFA, VWF, XIAP
